Paper: PMC7311976
Source: Rummagene, which extracts columns of genes from supplementary tables. Genes are given as human symbols even where the study used another organism, and not in the table's order.

Column: ijms-21-03904.nxml--DUB
Caption: cancers as well as other diseases. Hence, numerous inhibitors have been identified for DUBs (**Table 2**)  Identified DUB inhibitors that have influence on signaling components in the Wnt signaling pathwayUSP2aUSP4USP7USP9XUSP14USP15USP19USP25USP47CYLD
Genes (9): USP15, USP7, USP9X, CYLD, USP19, USP14, USP4, USP25, USP47
